Paper: PMC10028083 (part 1 of 3)
Gene lists read by software from the paper's tables and supplementary files (Rummagene). Names were converted to human gene symbols, whatever the organism studied; row order is not kept.

Column: DataSheet_2.xlsx-S2-Unnamed_6
Caption: microarray in patients with inflammatory bowel disease before and after the first infliximab treatment (**Table S3**)  Click here for additional data file
Genes (1642): A1CF, ABAT, ABCA2, ABCA5, ABCA8, ABCB1, ABCB11, ABCB7, ABCD3, ABCG2, ABHD12, ABHD3, ABHD4, ABHD5, ABLIM2, ABR, ACAA1, ACAA2, ACACB, ACAD10, ACADM, ACADS, ACADSB, ACAP2, ACAT1, ACO2, ACOT11, ACOT13, ACOT4, ACOT8, ACOX1, ACOX2, ACSF2, ACSF3, ACSL5, ACSM3, ACSS2, ACVR1B, ACVR1C, ACVR2A, ADAMTSL1, ADCK2, ADCY6, ADCY9, ADD3, ADH1A, ADH1C, ADH5, ADH6, ADPRHL1, ADRB1, AFG3L2, AGAP1, AGBL5, AGFG2, AGGF1, AGL, AGPAT2, AGPAT3, AHCYL2, AIFM3, AK3, AKAP1, AKAP19, AKAP9, AKR1B10, ALAD, ALDH18A1, ALDH5A1, ALDH6A1, ALG14, ALKBH7, ALPI, AMACR, AMBRA1, AMN, AMT, ANK3, ANKH, ANKMY2, ANKRD13A, ANKRD27, ANKRD9, ANKS4B, ANO10, ANO5, ANPEP, ANXA11, APBA1, APEX2, APLP2, APOBEC3B, APOM, APPL2, AQP11, AQP8, ARF3, ARFIP1, ARHGAP18, ARHGAP32, ARHGAP42, ARHGAP5, ARHGEF37, ARHGEF9, ARL2, ARL4A, ARL6IP1, ARL6IP6, ARRB1, ARRDC4, ARV1, ASAP2, ASAP3, ASB13, ASB7, ASPA, ASPG, ASPRV1, ASTE1, ATAD1, ATE1, ATF1, ATG4D, ATG5, ATL2, ATP1B3, ATP2B1, ATP5F1B, ATP5F1E, ATP5IF1, ATP5MC2, ATP5MC3, ATP5PB, ATP5PF, ATP5PO, ATP6V0D1, ATP6V0D2, ATP8A1, ATP9A, ATPAF1, ATXN7L1, AUH, AVIL, AVPI1, B3GNT8, B4GALNT2, BAD, BAHD1, BCAR3, BCAS1, BCAT2, BCHE, BCKDHB, BCL2, BCL2L10, BCL2L13, BCL2L14, BCL2L15, BCL2L2, BCLAF3, BDH1, BDH2, BDKRB1, BECN1, BEST2, BKGD, BLOC1S1, BLVRB, BMAL1, BMP2, BMP3, BMP5, BMP8B, BOLA1, BPHL, BPNT1, BRAP, BRI3, BRPF3, BRWD1, BSDC1, BSG, BTBD3, BTBD8, BTBD9, BTD, BTG3, BTNL3, BTNL8, C11orf71, C14orf93, C15orf40, C19orf25, C19orf33, C1orf115, C1orf21, C1orf210, C1orf226, C1orf74, C2CD2L, C6, C6orf136, C8orf82, C9orf40, C9orf85, CA1, CA12, CA2, CAB39, CABLES1, CACNA2D2, CACNA2D4, CALCOCO2, CAMK2D, CAMK2G, CAMK2N1, CAMTA1, CAPN13, CAPN5, CASP6, CASP7, CAT, CBLC, CBS, CCDC112, CCDC17, CCDC28A, CCDC68, CCDC9B, CCHCR1, CCNB1IP1, CCNG1, CCNJL, CCNT2, CD160, CD164, CD177, CD24, CD2AP, CD9, CDC14A, CDC42EP4, CDC50B, CDH17, CDHR1, CDHR5, CDIPT, CDK19, CDK20, CDKL1, CDKN2B, CDS1, CDX2, CEACAM7, CEBPA, CENPV, CEP70, CES2, CES3, CFDP1, CFL1, CFTR, CGN, CHAD, CHCHD10, CHKA, CHMP2A, CHMP2B, CHMP4B, CHMP4C, CHMP5, CHN2, CHP2, CHPT1, CHRNA1, CHST13, CIAO2A, CIB2, CKB, CLCA4, CLCN2, CLDN15, CLDN23, CLDN7, CLDN8, CLIP2, CLMN, CLRN3, CLYBL, CMAS, CMBL, CMTM4, CNGA1, CNIH4, CNKSR3, CNNM2, CNNM4, CNST, CNTN3, CNTN4, COBL, COMMD6, COQ5, COQ7, COQ9, COX15, COX5A, COX5B, COX6A1, COX6C, COX7A2, COX7B, COX7C, COX8A, COXFA4L3, CPEB3, CPM, CPNE2, CPT1A, CPT2, CRACD, CRADD, CRAT, CRBN, CREB3L3, CRKL, CRLS1, CROT, CRYBG2, CRYL1, CSNK1G3, CTDP1, CTDSP2, CTDSPL, CTH, CTSA, CTTNBP2, CUL5, CWH43, CXADR, CYB5B, CYCS, CYP27A1, CYP2B6, CYP2J2, CYP3A4, CYP4F12, CYP4F2, DAB2IP, DACT2, DAPK2, DAZAP2, DBT, DCAF11, DCTN4, DCUN1D4, DDAH1, DDAH2, DDC, DDO, DDX60, DECR1, DEFB1, DELE1, DENND2A, DENND4C, DEPDC7, DERA, DGCR2, DGKQ, DHRS1, DHRS11, DHRS12, DHRS3, DHRSX, DIO3, DLAT, DLD, DMAC2, DMAC2L, DNAH3, DNAH7, DNAI4, DNAJA2, DNAJC11, DNAJC13, DNAJC15, DNAJC22, DNAJC28, DNAJC4, DNAL4, DNMBP, DOC2A, DOCK1, DOK4, DOLPP1, DORIP1, DPF3, DPP10, DSC2, DSP, DSTN, DTWD2, DTX4, DUSP16, DUSP23, DYRK1B, DYRK2, E2F2, EAPP, EBAG9, ECH1, ECSIT, EDIL3, EDN1, EDN2, EDN3, EEA1, EEF1A1, EEF1AKMT2, EEPD1, EFNA1, EFNA4, EFNA5, EGFR, EGLN1, EHHADH, EIF3L, EIF4E3, EIF4EBP2, ELAC1, ELAPOR2, ELAVL2, ELF3, ELMO3, ELMOD2, EMILIN3, EMP1, ENDOD1, ENDOG, ENPP1, ENPP3, ENTPD5, ENTREP2, EPB41L1, EPB41L3, EPB41L4B, EPB41L5, EPC2, EPHX1, EPHX2, EPS8, EPS8L2, ERBB2, ERBB3, ERCC6, ERLIN2, ERMP1, ESD, ESF1, ESPN, ESRP1, ESRRA, ETFA, ETFB, ETFDH, ETHE1, ETNK1, EXOC6B, EXPH5, F2RL1, FAAH, FABP1, FABP2, FAM110C, FAM117B, FAM120AOS, FAM13A, FAM162A, FAM168B, FAR1, FAR2, FASTKD4, FBXL17, FBXL3, FBXL4, FBXO34, FCGRT, FDX1, FEZ2, FGF9, FGFR2, FGFR3, FH, FHDC1, FHIT, FITM2, FKTN, FLVCR1, FLVCR2, FMN1, FMO4, FMO5, FMR1, FNIP2, FOXD2, FOXJ3, FOXN3, FOXO4, FOXP2, FPGT, FRAT1, FRAT2, FRK, FRMD1, FRS2, FRYL, FSD1L, FSIP1, FTH1, FUCA1, FXYD1, FXYD3, FZD5, GAB1, GAB2, GABRA2, GAL3ST1, GAL3ST4, GALM, GALNT12, GATA6, GATD3, GBA2, GBA3, GCNT1, GCNT2, GDA, GDE1, GDPD1, GDPD2, GGH, GGT6, GHITM, GHR, GIPC2, GJB1, GLOD4, GLOD5, GLTP, GLUD1, GLUD2, GLYCTK, GMFB, GNA11, GNA13, GNAQ, GNG12, GNPTAB, GOLPH3L, GORAB, GPA33, GPATCH3, GPD1L, GPD2, GPR160, GPR39, GPRC5C, GPRIN2, GPT, GPX4, GRAMD1C, GRAMD2B, GRAMD4, GRB7, GRM8, GRTP1, GSS, GSTM4, GTF3C2, GTPBP2, GUCA2A, GUCA2B, GUCY2C, GUF1, GULP1, GXYLT2, H1-0, H1-2, H2AC6, H2AC8, H2AJ, H2AZ2, H2BC5, HACL2, HADH, HADHA, HADHB, HAGH, HAVCR1, HCCS, HDAC11, HDHD3, HEATR5A, HEBP1, HEPACAM2, HEPH, HEXIM1, HEY1, HHAT, HHLA2, HIBCH, HIC2, HIGD1A, HIGD2A, HINFP, HINT2, HMGCL, HMGCS2, HMGN5, HMOX1, HNF1A, HNF1B, HNF4A, HNF4G, HNMT, HOOK1, HOOK2, HOXA13, HOXA2, HOXA3, HOXA5, HOXB3, HOXB7, HOXB9, HOXD1, HPGD, HPS1, HRCT1, HSBP1L1, HSD11B2, HSD17B11, HSD17B2, HSD3B2, HSDL2, HSPB1, HSPB3, HTATIP2, HUS1, HYCC2, ID3, IDH1, IDH3A, IFNGR2, IFT52, IFT57, IFT70A, IFT74, IGBP1, IGSF3, IGSF9, IL10RB, IL17RB, IL17RE, IL32, ILDR1, IMMT, IMPA1, IMPA2, INAVA, ING1, ING4, ING5, INPP5A, INPP5J, INPP5K, INSR, IP6K2, IQCN, IQGAP2, IREB2, IRF6, ISCA1, ISX, ITFG1, ITPKA, ITSN1, IVD, IYD, JOSD1, JUP, KBTBD11, KCNE2, KCNG1, KCNJ2, KCNK5, KCTD3, KCTD4, KCTD9, KDM4A, KDM5B, KGD4, KIAA1191, KIAA1671, KIAA2013, KIF22, KIR2DL4, KIR2DL5A, KITLG, KLC4, KLF4, KLF5, KLHDC2, KLHDC9, KLHL34, KLHL8, KLK1, KLRC3, KNG1, KRCC1, KRT12, KRT20, KTN1, L2HGDH, LAMA1, LANCL3, LARS1, LASP1, LCMT1, LCOR, LDHD, LEAP2, LETMD1, LGALS4, LGI4, LGMN, LGR4, LGR6, LIAS, LIMA1, LIN7B, LIN7C, LIPC, LIPH, LLGL2, LNX1, LNX2, LPAR5, LPCAT3, LPIN2, LRP12, LRP4, LRP6, LRRC1, LRRC19, LRRC28, LRRC31, LRRC56, LRRC57, LRRC8D, LRRCC1, LRRFIP2, LRRN2, LRRN3, LRTOMT, LSM11, LSR, LTK, LYRM7, MACIR, MAGI1, MAGI2, MAGI3, MAL2, MAML2, MAML3, MAN1A1, MAOA, MAP1LC3A, MAP2K5, MAP2K6, MAP3K13, MAP7D2, MAPK3, MAPRE3, MARCKS, MARVELD2, MARVELD3, MAST2, MATK, MAVS, MB, MBLAC2, MBNL3, MCOLN2, MDH1, MDH2, ME2, ME3, MED14, MED20, MED7, MEP1A, MEP1B, MESP1, MEST, METAP1, METRN, METRNL, METTL27, MFN2, MFSD11, MGAT4A, MGAT4B, MGLL, MGST3, MIA2, MIER1, MIER3, MINPP1, MKKS, MKNK2, MKRN1, MLLT3, MLYCD, MMP28, MMUT, MNX1, MOCS1, MOGAT2, MORN5, MOSPD1, MPND, MPP7, MPST, MPZL2, MPZL3, MRPL13, MRPL16, MRPL34, MRPL35, MRPL41, MRPL48, MRPS18B, MRPS25, MRPS30, MRPS33, MS4A12, MSRB2, MST1, MT1E, MT1F, MT1G, MT1M, MT1X, MT2A, MT3, MTIF2, MTM1, MTMR11, MTMR3, MTRES1, MTSS1, MTX2, MUC20, MUTYH, MVP, MXI1, MYL5, MYO10, MYO15B, MYO1A, MYO1D, MYO5B, MYO9A, MYORG, NAAA, NAALADL1, NAGPA, NAGS, NAP1L2, NAPEPLD, NAT2, NBPF1, NBR1, NCBP1, NCK2, NCKIPSD, NCOA4, NCOA6, NDFIP2, NDRG1, NDRG2, NDRG3, NDUFA1, NDUFA10, NDUFA5, NDUFB10, NDUFB5, NDUFB7, NDUFB9, NDUFC1, NDUFS1, NDUFS2, NDUFS3, NDUFS4, NDUFS7, NDUFV1, NECAB3, NEDD4L, NEDD9, NEK3, NEO1, NET1, NETO2, NEU1, NEURL1B, NEURL2, NEURL3, NEXMIF, NFIL3, NFS1, NGEF, NHERF1, NHERF4, NHSL1, NHSL3, NIPAL3, NIPSNAP2, NIPSNAP3A, NIT1, NLK, NLN, NMNAT1, NMNAT3, NMT2, NOSIP, NPAS2, NPY, NPY1R, NR1I2, NR2C2, NR2F6, NR3C2, NR5A2, NRARP, NRIP1, NSD3, NSUN3, NSUN7, NT5DC1, NTAN1, NTN4, NUBPL, NUDT12, NUDT15, NUDT16L1, NUDT6, NUDT7, NVL, NXT2, OAF, OAS1, OCEL1, OCRL, OGG1, OPA1, OPLAH, OPN3, OSBPL1A, OSBPL7, OTUD1, OTUD7B, OVOL1, OVOL2, OXR1, P2RX4, P2RY1, PACSIN2, PADI2, PAFAH1B1, PAFAH2, PAG1, PAIP2B, PAK1, PAK4, PALS1, PANK1, PANK3, PAPSS2, PAQR5, PAQR8, PARD3B, PARP4, PARS2, PAWR, PAX8, PBLD, PBX1, PCBD2, PCCA, PCK1, PCK2, PCLO, PCTP, PDCD4, PDCD6IP, PDE3A, PDE5A, PDE6A, PDE8A, PDHA1, PDIK1L, PDK2, PDK4, PDLIM1, PDLIM2, PDP2, PDSS2, PDZK1, PEBP1, PECR, PELI2, PEX11A, PEX11G, PEX13, PEX16, PEX19, PEX26, PFKFB2, PFKL, PGAP1, PGAP2, PGAP3, PGCKA1, PGGT1B, PGM1, PGPEP1, PGRMC1, PGRMC2, PHF3, PHF7, PHKA2, PHKB, PHLDB3, PHLPP1, PHLPP2, PHOSPHO2, PHYH, PIGS, PIGV, PIGZ, PIK3C2B, PIK3C3, PINK1, PIP5K1B, PIWIL2, PIWIL4, PKDCC, PKIB, PLA2G12A, PLA2G12B, PLA2G6, PLAAT2, PLAGL1, PLCD1, PLCD3, PLCE1, PLCH1, PLCL2, PLD1, PLEKHA5, PLEKHA6, PLEKHB2, PLEKHG3, PLEKHG6, PLEKHH1, PLIN2, PLOD2, PLS1, PLSCR4, PLXNA2, PM20D2, PMM1, PMPCB, PNKD, PNPLA4, PNRC2, POFUT1, POLR2H, POR, PPARA, PPARD, PPARG, PPARGC1A, PPARGC1B, PPFIA3, PPIP5K2, PPM1A, PPM1B, PPM1L, PPP1CB, PPP1CC, PPP1R14A, PPP1R14C, PPP1R14D, PPP1R16A, PPP1R3B, PPP1R9A, PPP2R3A, PPP2R5A, PPP2R5D, PPP4R2, PRAG1, PRAP1, PRDM10, PRDM4, PRDX5, PRDX6, PRELID2, PREPL, PRKAB1, PRKAB2, PRKACB, PRKAR2A, PRKCZ, PRKG2, PRLR, PROC, PROM2, PRR13, PRR15, PRR5L, PRRG2, PRSS3, PRSS36, PRSS8, PSD3, PSEN1, PSPN, PTEN, PTGDR, PTGER4, PTGR1, PTGR2, PTGR3, PTK6, PTPN21, PTPRA, PTPRF, PTPRO, PTPRR, PTTG1IP, PUM2, PUS10, PWWP2A, PXMP2, PXMP4, PYGB, PYROXD1, QTMAN, R3HDM2, RAB11FIP1, RAB17, RAB3A, RAB3IP, RAB40B, RAB40C, RAB6B, RAD50, RAD52, RALBP1, RALGPS1, RAP1A, RAPGEFL1, RAVER2, RBKS, RBM47, RBP2, RCHY1, RELL1, REPIN1, RERE, RETREG2, RETSAT, RFK, RGMB, RHOU, RILP, RIMKLA, RIOK3, RIPK4, RMND1, RMND5A, RNASE1, RNASEL, RND3, RNF10, RNF103, RNF11, RNF128, RNF135, RNF138, RNF14, RNF186, RNF7, RNLS, RNPEP, ROGDI, RPL10L, RPL31, RPL34, RPL9, RPRD2, RPS28, RPS29, RPS6, RPS6KA6, RRAS2, RRM2B, RRN3, RSBN1, RSPH3, RTN3, RUNDC3B, RWDD3, RXRA, SACK1B, SACK1G, SAMD13, SAP18, SCAMP2, SCAP, SCAPER, SCARB2, SCIN, SCML1, SCN9A, SCNN1B, SCP2, SCUBE2, SDF2, SDHB, SDHD, SDR42E1, SEC23A, SECTM1, SELENBP1, SELENOW, SEMA5A, SEMA6A, SEMA6D, SENP8, SEPHS2, SEPSECS, SERINC5, SESN1, SFT2D3, SFTPB, SFXN1, SFXN5, SGK2, SH2B1, SH3BGRL2, SH3RF1, SH3RF2, SHANK2, SHD, SHROOM1, SHROOM2, SHROOM3, SIAE, SIAH1, SIDT2, SIGLEC1, SIK2, SIPA1L2, SIPA1L3, SIRT3, SIRT5, SLC13A2, SLC16A1, SLC16A5, SLC16A9, SLC17A4, SLC19A3, SLC1A1, SLC1A7, SLC20A2, SLC22A23, SLC22A4, SLC22A5, SLC23A1, SLC25A12, SLC25A13, SLC25A20, SLC25A23, SLC25A24, SLC25A3, SLC25A30, SLC25A33, SLC25A34, SLC25A36, SLC25A43, SLC25A5, SLC25A6, SLC26A2, SLC27A5, SLC30A1, SLC30A10, SLC35A3, SLC35B3, SLC35D1, SLC35D2, SLC35F2, SLC36A1, SLC37A2, SLC37A4, SLC38A4, SLC39A14, SLC39A2, SLC39A5, SLC3A1, SLC41A2, SLC44A1, SLC44A3, SLC46A1, SLC4A4, SLC5A11, SLC61A1, SLC67A2, SLC6A19, SLC9A2, SLCO4C1, SMAD4, SMAD7, SMPD3, SMPDL3A, SMPDL3B, SNTB1, SNX13, SNX15, SNX21, SNX24, SNX30, SNX6, SNX7, SOCS6, SORBS3, SORL1, SORT1, SOS2, SOSTDC1, SPAG9, SPATA2, SPHK2, SPIN1, SPINK2, SPINT1, SPINT2, SPIRE2, SPMIP4, SPMIP6, SPOPL, SPPL2A, SPPL2B, SPPL3, SPR, SPSB3, SPTLC3, SREBF2, SRI, SSTR1, SSTR2, ST14, STAG1, STAMBP, STAP2, STAU2, STEAP3, STK38, STK38L, STK39, STON2, STRADB, STRBP, STX12, STX3, STYK1, SUCLA2, SUCLG2, SUDS3, SULT1A1, SULT1A2, SULT1B1, SUMF1, SUOX, SVOPL, SYF2, SYNJ2, SYNPO, SYT17, SYTL2, TADA1, TAF4, TAFA2, TBC1D12, TBC1D22A, TCEA3, TCTN3, TDP2, TDRD3, TDRD7, TEF, TEP1, TESK2, TET3, TEX11, TEX264, TFCP2L1, TFDP2, TGFA, TGM5, THAP4, THOC2, THOP1, THRA, THRB, THSD4, TICAM1, TINAG, TINAGL1, TJP1, TJP3, TLCD4, TLN2, TM2D1, TM4SF5, TM6SF2, TMC4, TMCC3, TMCO1, TMED6, TMEM115, TMEM116, TMEM120A, TMEM131, TMEM141, TMEM144, TMEM14C, TMEM161B, TMEM168, TMEM170A, TMEM171, TMEM177, TMEM18, TMEM184C, TMEM192, TMEM209, TMEM220, TMEM37, TMEM38B, TMEM42, TMEM44, TMEM45B, TMEM53, TMEM63C, TMEM65, TMEM69, TMEM72, TMEM80, TMEM87B, TMEM8B, TMEM98, TMLHE, TMPRSS4, TMT1A, TMT1B, TMTC4, TNIK, TNS3, TOLLIP, TOM1L1, TOM1L2, TOP3B, TOX3, TP53INP2, TPMT, TPRG1L, TPRN, TRAF3IP2, TRAF4, TRAK1, TRAK2, TRAPPC6A, TRHDE, TRIM2, TRIM24, TRIM36, TRIM45, TRIM9, TRMT2B, TRPM4, TRPM6, TSC22D1, TSEN2, TSEN34, TSHZ1, TSLIG3C, TSPAN15, TSPAN3, TSPAN6, TSPAN7, TST, TSTD1, TTC22, TTC38, TTC39B, TTLL6, TTR, TUBAL3, TUBGCP2, TUFT1, TUSC1, TXNIP, TYSND1, UBAC2, UBB, UBE2A, UBE3B, UBL3, UBR7, UGDH, UGT2A3, UGT2B28, ULK3, UNC5B, UNG, UQCR10, UQCRC1, UQCRC2, UQCRFS1, URGCP, USP12, USP19, USP2, USP30, USP54, USP7, USP8, USP9X, VAPA, VAV3, VDAC1, VDR, VIL1, VILL, VIPR1, VLDLR, VMA22, VPS13A, VPS28, VPS33A, VPS4B, VSIG10, VSIG2, VSTM2A, VTA1, VTI1B, VWA5A, WASL, WDR20, WDR37, WDR48, WDR72, WDTC1, WIPF2, WIPF3, XK, XPNPEP2, XTBD1, XYLT1, YTHDF3, YY1, ZBED1, ZBED11, ZBTB10, ZBTB3, ZBTB7C, ZC3H14, ZC3H6, ZC4H2, ZCCHC10, ZCCHC14, ZDHHC23, ZDHHC7, ZFAND2B, ZFP64, ZFPL1, ZFYVE19, ZG16, ZMAT2, ZMIZ1, ZMYND12, ZNF124, ZNF19, ZNF213, ZNF217, ZNF219, ZNF33B, ZNF350, ZNF358, ZNF415, ZNF439, ZNF462, ZNF527, ZNF554, ZNF57, ZNF575, ZNF576, ZNF592, ZNF606, ZNF608, ZNF681, ZNF684, ZNF688, ZNF703, ZNF704, ZNF718, ZNF775, ZNF784, ZNF789, ZNF823, ZNF844, ZNF91, ZNRF1, ZNRF2, ZNRF3, ZSWIM3, ZSWIM5, ZSWIM6, ZZEF1

Column: DataSheet_2.xlsx-S2-Unnamed_7
Caption: microarray in patients with inflammatory bowel disease before and after the first infliximab treatment (**Table S3**)  Click here for additional data file
Genes (1585): AARS1, ABCA12, ABCC1, ABCG5, ABHD2, ABI2, ACLY, ACOT9, ACP3, ACSL4, ACTB, ACTN1, ACVR1, ADA, ADA2, ADAM12, ADAM19, ADAM8, ADAM9, ADAMTS1, ADAMTS12, ADAMTS2, ADAMTS5, ADAMTS9, ADCY3, ADCY4, ADPGK, ADPRH, AEBP1, AFAP1L2, AGPAT4, AGR2, AGRN, AGT, AGTRAP, AHNAK2, AHR, AIF1L, AIM2, AKAP12, AKR1B1, AKT3, ALCAM, ALDH1A3, ALOX5, ALPK2, ALPL, AMPD3, ANGPT2, ANGPTL2, ANKLE2, ANKRD22, ANKRD35, ANKRD44, ANO6, ANP32E, ANTXR1, ANXA1, ANXA3, ANXA5, ANXA6, AOPEP, AP1M1, AP1S3, AP2B1, APBB1IP, APCDD1, APH1B, APIP, APLNR, APOBEC3G, APOL1, APOL2, APOL3, APOLD1, AQP3, AQP9, ARF4, ARFGAP3, ARHGAP25, ARHGAP29, ARHGAP30, ARHGAP31, ARHGAP9, ARHGDIB, ARHGEF10, ARHGEF3, ARHGEF6, ARID5A, ARMCX2, ARMCX3, ARPC1B, ARPC5L, ARRB2, ARSJ, ART3, ASAP1, ASCC3, ASPH, ASPHD2, ASRGL1, ASS1, ASXL1, ATAD2, ATOX1, ATP10D, ATP11A, ATP11C, ATP2A3, ATP2B4, ATP2C1, ATP6V1E2, ATP8B2, ATR, AZGP1, B4GALT3, B9D1, BACE1, BACE2, BAG2, BAG3, BASP1, BATF, BATF2, BATF3, BAZ2B, BCAT1, BCL2A1, BGN, BICD1, BID, BIRC3, BLM, BLVRA, BMAL2, BMP7, BNC2, BNIP3, BST2, BTN2A1, BTN2A2, BUB1, C11orf24, C14orf132, C1QTNF6, C1R, C1RL, C1S, C1orf162, C1orf198, C1orf216, C1orf54, C2, C2CD2, C2CD4A, C3, C3AR1, C4BPA, C4BPB, C5AR1, CAD, CADM1, CALCRL, CALD1, CALHM2, CALHM6, CALR, CALU, CANX, CARD16, CARD6, CASP1, CASP10, CASP4, CATSPERB, CAV1, CAV2, CAVIN1, CAVIN3, CBFB, CBL, CBR3, CBX4, CBX5, CCDC3, CCDC69, CCDC88A, CCDC88B, CCL11, CCL18, CCL22, CCL24, CCN4, CCND3, CCNI, CCNO, CCR1, CCR2, CCR5, CCR6, CCR7, CD163, CD180, CD19, CD248, CD27, CD274, CD276, CD300LF, CD38, CD4, CD40, CD44, CD47, CD53, CD55, CD59, CD72, CD74, CD79A, CD80, CD81, CD82, CD84, CD86, CD93, CD99L2, CDC25B, CDC42EP1, CDC42EP2, CDC42SE1, CDH11, CDH3, CDH5, CEACAM6, CEBPB, CEBPD, CELF2, CELSR1, CENPE, CEP135, CEP164, CEP55, CEP78, CERCAM, CFB, CFI, CFL2, CFP, CHAC1, CHD8, CHI3L1, CHI3L2, CHN1, CHORDC1, CHPF, CHPF2, CHRDL2, CHRM3, CHST11, CHST12, CHST15, CHST2, CHST3, CHSY1, CHSY3, CIBAR1, CIITA, CIMAP1B, CKAP4, CKLF, CLDN1, CLDN12, CLDN18, CLDN2, CLEC14A, CLEC1A, CLEC2B, CLEC4A, CLEC4D, CLEC4E, CLEC7A, CLIC2, CLINT1, CLIP1, CLSTN3, CMTM2, CMTM7, CNN2, CNPY3, CNRIP1, CNTNAP1, COL12A1, COL14A1, COL15A1, COL18A1, COL1A1, COL1A2, COL3A1, COL4A1, COL4A2, COL5A1, COL5A2, COL5A3, COL6A1, COL6A2, COL6A3, COL7A1, COL9A2, COPZ2, COQ10A, CORO1A, COTL1, COXFA4L2, CPA3, CPEB4, CPVL, CPXM1, CR1, CREB3L1, CREB3L2, CRELD2, CREM, CRIP2, CRTC2, CRTC3, CSF1R, CSF2RA, CSF2RB, CSF3R, CSGALNACT1, CSGALNACT2, CSNK1E, CSNK1G2, CSRP2, CST7, CSTA, CTHRC1, CTLA4, CTSB, CTSC, CTSH, CTSK, CUL7, CX3CL1, CXCL1, CXCL10, CXCL11, CXCL13, CXCL2, CXCL3, CXCL5, CXCL6, CXCL9, CXCR1, CXCR2, CXCR6, CXorf38, CYB5R2, CYB5R3, CYBA, CYBC1, CYP27B1, CYP4X1, CYRIA, CYTH4, CYTIP, CYYR1, DAP, DAPP1, DCN, DCPS, DCTD, DDHD1, DDOST, DDR2, DDX19A, DDX21, DEF8, DEFA5, DEFA6, DEGS1, DENND1C, DENND2B, DENND2D, DENND3, DENND5A, DERL1, DERL3, DIAPH1, DIPK1A, DIPK2B, DKK3, DLC1, DLGAP4, DMBT1, DNAJA1, DNAJB11, DNAJB9, DNAJC1, DNAJC10, DNAJC3, DNMT1, DOCK11, DOCK2, DOCK4, DOCK9, DOK3, DOLK, DPY19L1, DPY19L3, DPYSL3, DRAM1, DRC9, DSE, DSG3, DUOX2, DUOXA2, DUSP10, DUSP14, DUSP22, DUSP6, DUSP7, DYNC1LI1, DYSF, E2F3, E2F5, EAF2, EBF1, EBI3, ECM1, ECSCR, ECT2, EDEM1, EDNRA, EFEMP2, EGFL7, EHBP1L1, EHD1, EHD3, EIF1AD, EIF5A2, ELK3, ELK4, ELL2, ELMO1, ELOVL5, EMB, EMCN, EMILIN2, EML1, EMP3, ENC1, ENG, ENO1, ENPP2, ENTPD1, ENTPD7, EOMES, EPB41L2, EPB41L4A, EPHX4, ERG, ERI1, ERLEC1, ETV7, EVI2A, EVI2B, F2R, F2RL2, F3, FADS2, FAIM2, FAM110B, FAM114A2, FAM167A, FAM241A, FAM43A, FAP, FBN1, FBXO16, FBXO6, FCER1G, FCGR2A, FCGR2B, FCGR3B, FCHSD2, FCN1, FCN3, FCRL5, FERMT2, FERMT3, FES, FEZ1, FFAR2, FGD2, FGD3, FGD5, FGF2, FGF7, FGFR1, FGR, FIBIN, FICD, FILIP1L, FJX1, FKBP11, FKBP14, FKBP5, FKBP7, FKRP, FLI1, FLNC, FLT1, FMNL1, FMNL2, FMNL3, FMO1, FMOD, FNDC3B, FOXF1, FOXN2, FOXQ1, FPR1, FPR2, FSCN1, FSTL1, FTSJ1, FURIN, FUT8, FXYD5, FYN, FZD4, G0S2, GAB3, GABRP, GALNT10, GALNT2, GALNT6, GART, GAS7, GBP1, GBP4, GBP5, GEM, GFPT2, GFUS, GGCX, GGT5, GIMAP1, GIMAP4, GIMAP6, GIMAP7, GIMAP8, GJA1, GJA4, GJA5, GJB3, GJC1, GJD3, GLCCI1, GLI3, GLIPR1, GLRX, GLT8D2, GLUL, GMFG, GMPR, GNA12, GNA15, GNAI2, GNAS, GNB4, GNB5, GNG11, GOLT1B, GPCPD1, GPR137B, GPR176, GPR180, GPR4, GPSM3, GPX2, GPX7, GPX8, GRB10, GRB2, GREM1, GRHL1, GRINA, GRK5, GSTP1, GTF2E2, GTF3A, GTPBP4, GUCY1A1, GUCY1B1, GYG1, GYPC, HAPLN3, HCK, HCLS1, HDAC7, HDGFL3, HECW2, HEG1, HELLS, HERPUD1, HGF, HHEX, HIF1A, HIP1, HIVEP2, HK2, HLA-DMA, HLA-DMB, HLA-DOB, HLA-DPA1, HLA-DQB1, HLA-DRA, HM13, HNRNPD, HOMER1, HPS5, HS3ST1, HS3ST3A1, HS3ST3B1, HS6ST2, HSD11B1, HSH2D, HSP90B1, HSPA13, HSPA5, HSPA6, HSPH1, HTRA1, HYAL1, HYAL2, HYCC1, HYOU1, IARS1, IBTK, ICAM1, ICAM2, IDO1, IFFO1, IFI16, IFI35, IFI44, IFI44L, IFI6, IFIT3, IFITM1, IFITM2, IFITM3, IFNAR2, IFNG, IGDCC4, IGF2BP3, IGFBP5, IGFBP7, IGSF6, IKBIP, IKZF1, IKZF3, IKZF4, IL10RA, IL12RB1, IL13RA2, IL15RA, IL17A, IL18R1, IL18RAP, IL1A, IL1B, IL1R1, IL1RN, IL21R, IL23A, IL26, IL27RA, IL33, IL3RA, IL4I1, IL7R, IMPDH1, INHBA, INSC, IPO9, IQSEC1, IRAG1, IRAK2, IRAK3, IRF1, IRF4, IRF9, ISG20, ITGA2, ITGA5, ITGA6, ITGA8, ITGAL, ITGAM, ITGAV, ITGB1BP1, ITGB2, ITGB8, ITK, ITPKB, ITPRIP, ITSN2, JAK2, JAK3, JAM2, JAM3, JAZF1, JCAD, JPH1, KCNA2, KCNAB2, KCND3, KCNE3, KCNJ15, KCNJ8, KCNK6, KCNN3, KCNN4, KCTD20, KDELR3, KDR, KIF21B, KIRREL1, KLC1, KLHL29, KLHL5, KLHL6, KLK10, KLK11, KLK12, KMO, KNTC1, KPNA2, KRT6A, KRT6B, KRT7, KYNU, LAIR2, LAMA4, LAMA5, LAMB1, LAMC1, LAMC2, LAMP3, LAP3, LAPTM5, LARP1, LAT2, LATS2, LAX1, LAYN, LBH, LCK, LCN2, LCP1, LCP2, LDB1, LDHB, LDLRAD3, LDOC1, LEF1, LGALS1, LHFPL6, LHX6, LIF, LILRA6, LILRB1, LILRB2, LIMCH1, LIPG, LMAN1, LMCD1, LMNB2, LMO2, LOX, LOXL1, LOXL2, LPCAT1, LPGAT1, LPIN1, LPL, LRCH1, LRG1, LRP8, LRRC25, LRRC32, LRRC8B, LRRC8E, LRRFIP1, LRRK2, LSM10, LST1, LTBP2, LUM, LY6E, LY96, LYAR, LYL1, LYN, LYPD5, LYPD6B, LYSMD2, LYST, MACF1, MAD2L2, MADCAM1, MAFB, MAGED1, MAGED2, MAGEH1, MALT1, MAN1A2, MANF, MAP3K20, MAP3K3, MAP3K5, MAP4K1, MAP4K4, MAP9, MAPKAPK2, MARK4, MASP1, MATCAP2, MBD4, MCAM, MCFD2, MCTP1, MDM2, ME1, MEI1, MEIS1, MEOX1, MET, MFAP4, MFNG, MFSD2A, MGAT1, MGP, MICB, MID2, MIF, MITF, MLKL, MMP1, MMP10, MMP12, MMP19, MMP2, MMP3, MMP7, MMP9, MMRN2, MNDA, MOCOS, MORC4, MORF4L2, MOXD1, MPDZ, MR1, MRGPRF, MRPL20, MRTFA, MSC, MSI2, MSL3, MSN, MTDH, MTHFD1, MTHFD2, MUC1, MUC4, MUC5B, MX2, MXRA5, MXRA8, MYCBP2, MYEOV, MYH10, MYO1B, MYO1F, MYOCD, MYOF, NAGK, NAMPT, NAP1L1, NAP1L5, NAT14, NBN, NCALD, NCF2, NCF4, NCKAP1L, NDE1, NDST2, NEBL, NEDD4, NEK6, NFATC1, NFE2L3, NFIC, NFKB2, NFKBIE, NFKBIZ, NIBAN1, NID1, NINJ1, NKIRAS1, NKTR, NLRC5, NLRP7, NMB, NME1, NMT1, NOC3L, NOD2, NOLC1, NOS2, NOTCH3, NPC1, NPHP1, NPTX2, NQO2, NR2F1, NRG1, NRXN3, NT5DC2, NUCB2, NUCLEOLIN, NUDT17, NUP62, NUP93, NUP98, NXN, OAS2, OAS3, ODC1, ODF2, OGFRL1, OLFM1, OLFM4, OLFML2A, OLFML2B, ORAI2, OSBPL3, OSBPL8, OSM, OSMR, OTUB2, P2RX5, P2RY13, P2RY8, P3H1, P4HB, PACC1, PACS1, PALLD, PALMD, PAM, PANX1, PAPLN, PAPPA, PAPSS1, PARP1, PARP14, PARP2, PARP8, PARP9, PARVB, PAX5, PBX3, PCBP4, PCDH12, PCDH17, PCDH18, PCOLCE, PCSK1, PDE4B, PDE4DIP, PDE7A, PDGFRA, PDGFRB, PDIA4, PDIA6, PDLIM4, PDLIM7, PDPN, PEA15, PEAR1, PECAM1, PELO, PF4, PFKFB3, PFKP, PGM2L1, PGM3, PHACTR1, PHC1, PHC2, PHF1, PHF19, PHF20L1, PHF21A, PHKA1, PHLDA1, PHTF1, PI3, PIAS3, PIK3AP1, PIK3CD, PIK3CG, PIK3R3, PIK3R5, PILRA, PIM2, PIM3, PIP4K2A, PIP4P2, PITPNA, PITPNB, PITPNC1, PJA1, PKHD1L1, PKIA, PLA1A, PLA2G2A, PLA2G7, PLAU, PLCB1, PLCG2, PLEK, PLEKHB1, PLEKHF1, PLEKHM2, PLEKHO1, PLEKHO2, PLN, PLOD1, PLP2, PLS3, PLVAP, PLXDC1, PLXNA1, PLXNA3, PLXNC1, PLXND1, PMEPA1, PML, PMP22, PNOC, PNP, PODXL, POFUT4, POLB, POLR2D, POSTN, POU2F2, PPA1, PPBP, PPIB, PPIL1, PPM1K, PPM1M, PPP1R12B, PPP1R16B, PPP1R9B, PPP3CC, PPP4R1, PPT1, PRAF2, PRDX4, PREB, PRKAR1A, PRKAR2B, PRKCH, PRKCQ, PRKD3, PRNP, PROCR, PROK2, PRPF4, PRPS1, PRR16, PRRX1, PSAT1, PSMB9, PSME4, PTAFR, PTGDS, PTGES, PTGFR, PTGS1, PTGS2, PTP4A3, PTPN1, PTPN13, PTPN14, PTPN7, PTPRM, PXDN, PYCR1, QKI, QSOX1, R3HDM1, RAB12, RAB13, RAB23, RAB31, RAB3D, RAB8B, RAC2, RAI2, RAMP3, RAPGEF3, RAPGEF4, RASAL3, RASGRF2, RASIP1, RASL12, RASSF2, RASSF5, RBM28, RBMS1, RBP7, RBPMS, RCC2, RCN1, RDH11, REG1A, REG1B, REG3A, REG4, RFTN1, RGS19, RGS2, RGS4, RGS5, RHBDF1, RHBDF2, RHOH, RHOQ, RILPL2, RIOX2, RIPK2, RIPOR1, RIPOR2, RIPOR3, RNASE2, RNASEH1, RNF144B, RNF145, RNF166, RNF183, RNF19B, RNF213, RNF24, RO60, ROBO1, ROBO4, RPL39L, RPN2, RPS6KA2, RRM2, RTEL1, RTL8C, RTN2, RTP4, RUNX2, RUNX3, RWDD2A, S100A11, S100A12, S100A13, S100A2, S100A3, S100A4, S100A7, S100A8, S100A9, S100B, S100P, S1PR1, S1PR3, SAMD4A, SAMD9L, SAMSN1, SAR1A, SASH1, SASH3, SBNO2, SCARA3, SCFD1, SCRN1, SDC2, SDCBP, SDF2L1, SDR16C5, SEC11C, SEC13, SEC14L1, SEC22C, SEC24A, SEC24D, SEC61A1, SEC61B, SEL1L, SEL1L3, SELENOM, SELENON, SELL, SELP, SEMA4A, SEMA4B, SEMA4D, SEMG1, SERPINA1, SERPINA3, SERPINB1, SERPINB3, SERPINB4, SERPINB5, SERPINB8, SERPINB9, SERPINE1, SERPINE2, SERPINF1, SERPING1, SERPINH1, SERPINI1, SESTD1, SETD5, SETD7, SETX, SFMBT2, SFRP2, SFXN3, SGCE, SGIP1, SGMS1, SGTB, SH2D3C, SH3BGRL3, SH3BP2, SH3BP5, SH3GL1, SH3PXD2B, SH3RF3, SH3TC1, SHANK3, SHB, SHCBP1, SHE, SHFL, SHH, SHISA5, SHISAL1, SHMT2, SIL1, SIRPA, SIRPB1, SIX4, SKIL, SLA, SLAMF1, SLAMF6, SLAMF7, SLAMF8, SLC15A3, SLC16A14, SLC16A2, SLC16A4, SLC17A9, SLC1A4, SLC23A2, SLC24A3, SLC25A28, SLC25A29, SLC25A37, SLC27A3, SLC28A3, SLC29A1, SLC30A7, SLC35B4, SLC36A4, SLC38A12, SLC39A13, SLC39A6, SLC41A1, SLC43A3, SLC4A11, SLC5A1, SLC6A14, SLC6A20, SLC6A6, SLC7A1, SLC7A11, SLC7A5, SLC7A6, SLC9A7, SLCO3A1, SLCO4A1, SLFN11, SLFN12, SLFN13, SLFN5, SLPI, SMAP2, SMARCA1, SMARCB1, SMC4, SMOX, SNCAIP, SND1, SNED1, SNN, SNX10, SNX20, SOCS1, SOD3, SORD, SP5, SPAG4, SPARC, SPARCL1, SPART, SPATS2, SPCS2, SPCS3, SPHK1, SPINK4, SPINK5, SPIRE1, SPNS2, SPOCK2, SPP1, SPRED1, SRD5A3, SRF, SRGN, SRM, SRP19, SRP54, SRP72, SRPRB, SRPX2, SRXN1, SSR1, SSR3, SSR4, ST3GAL1, ST3GAL2, ST3GAL4, ST3GAL5, ST6GALNAC4, ST6GALNAC5, STAP1, STARD4, STAT1, STAT3, STAT4, STAT5A, STAT5B, STC1, STEAP4, STIM2, STING1, STIP1, STK10, STK3, STK40, STMN3, STOM, STS, STT3A, STX2, STXBP1, SULF1, SULF2, SUPT6H, SURF4, SWAP70, SYNCRIP, SYNGR2, SYT11, SYTL1, SYTL3, TAP1, TAP2, TASL, TBC1D2B, TBXAS1, TC2N, TCEAL3, TCF3, TCF4, TCN1, TCTN1, TDO2, TEAD1, TEAD4, TEK, TESC, TFAP2C, TFE3, TFEC, TFF1, TFF2, TFPI, TFPI2, TGFB1, TGFB2, TGFB3, TGFBI, TGFBR1, TGFBR2, TGIF2, TGM2, THADA, THBD, THSD7A, THY1, TIE1, TIGIT, TIMP1, TIMP3, TINF2, TIPE1, TLCD3A, TLN1, TLNRD1, TLR2, TLR8, TM4SF1, TM4SF18, TM6SF1, TM9SF1, TMC6, TMED8, TMED9, TMEM106A, TMEM109, TMEM131L, TMEM154, TMEM158, TMEM163, TMEM165, TMEM184B, TMEM39A, TMEM45A, TMEM71, TMEM92, TMTC1, TMX3, TNC, TNFAIP1, TNFAIP2, TNFAIP6, TNFAIP8, TNFRSF10A, TNFRSF10C, TNFRSF11B, TNFRSF12A, TNFRSF1B, TNFRSF4, TNFRSF9, TNFSF13, TNFSF13B, TNIP3, TNS4, TOR3A, TOX2, TPD52L2, TPK1, TPM2, TPM4, TPRG1, TPST2, TRAF3IP3, TRAM2, TREM1, TRIB2, TRIM22, TRIM29, TRIM47, TRIM5, TRIM59, TRIM69, TRIM7, TRIM8, TRIP13, TRMT112, TRMT6, TRNP1, TRPS1, TRPV2, TSHZ2, TSHZ3, TSLIG3A, TSPAN11, TSPAN2, TSPAN4, TSR1, TTC39C, TTC7B, TTC9, TTL, TTLL4, TTPAL, TTYH3, TUBB, TUBB6, TUBG1, TUBG2, TULP3, TWIST1, TXLNA, TXNDC15, TYMP, TYROBP, UBA6, UBASH3B, UBE2H, UBE2J1, UBE2L6, UBE2S, UBFD1, UBLCP1, UCP2, UGGT1, UNC5CL, USO1, USP11, USP14, USP18, USP48, VAMP1, VASH1, VASN, VAV1, VCAM1, VCAN, VCP, VEGFC, VIM, VNN1, VNN2, VPS13C, VSIG1, VSNL1, VWA1, VWF, WARS1, WAS, WDR54, WFS1, WIPF1, WNT5A, WWTR1, XBP1, XPO5, ZBP1, ZC3HAV1L, ZCCHC24, ZFPM2, ZG16B, ZHX2, ZNF267, ZNF275, ZNF281, ZNF385D, ZNF451, ZNF532, ZNF641, ZNF697, ZNRD2, ZRSR2, ZYX
